Paper: PMC4906396
Gene lists read by software from the paper's tables and supplementary files (Rummagene). Names were converted to human gene symbols, whatever the organism studied; row order is not kept.

Column: ncomms11849-s2.xlsx-DMG_conf-DMGs_identified_between_confirmatory_set_of_19_RA_and_5_OA
Caption: Supplementary Data 1DMLs identified between confirmatory set of 19 RA and 5 OA
Genes (358): A2M AAMDC ABR ACOT7 ACP4 ACSL1 ACSM6 ADAM32 ADAM33 ADAMTS4 ADCK5 ADCY2 ADGRD1 ADTRP AKR1B15 AKR1C2 ALDH3B1 ALKBH4 ALPK3 ALS2CL AMBRA1 AMPD2 ANO6 AP2A2 ARHGAP27 ARHGEF3 ARL4C ARMC3 ASPH ATF3 ATP1A1 ATP5MGL B3GNT7 BAIAP2L2 BANP BCL6 BEST1 BID BTBD19 BTBD3 C10orf105 C1QTNF9 C6orf58 CA7 CABLES1 CALHM3 CALHM5 CARD14 CCDC9B CCN2 CD248 CD276 CD7 CD93 CDSN CETN1 CHAD CHID1 CHMP7 CHST2 CLUL1 CMIP CMKLR2 COL1A1 COL1A2 COMP COX14 CREB5 CRIP1 CRY1 CRY2 CSF1 CSGALNACT1 CSN3 CTXN3 CXCL12 CYS1 DCAF8L1 DEFB115 DLGAP1 DLL4 DLX3 DLX4 DLX5 DMKN DNAJC17 DOC2B DYNLT4 EDDM3A EDNRB EFHD1 EFR3A ELF3 ELK4 ELMO3 ENC1 ENDOU EPHA2 ERRFI1 ESR1 EVI2A EVX1 FAM110A FAM167B FAM170B FANCD2OS FARP1 FBLIM1 FERD3L FGD5 FKBP5 FOLR1 FOXF2 FOXJ1 FOXO1 FOXS1 FRMD8 FXYD3 FXYD7 FYB1 GABBR1 GABRP GAL GALK1 GAS7 GDPD3 GFI1 GJC2 GLDN GNG10 GP9 GPD1 GPD2 GPER1 GPT GRHL3 GUK1 H1-6 HAVCR2 HEATR5B HIBADH HIGD1C HLA-DRA HLF HMX3 HOXC4 HSF4 ICAM2 ID3 IGF2R IGSF6 IL12B IL24 IL40 IL6R ISG20 ITGA4 ITGAE KAZN KCNK17 KCNS1 KIAA0040 KIAA0513 KIAA1671 KLHDC8A KLHL30 KNCN KRT75 KRT80 KRT9 LAMA4 LARP4 LCAT LDB3 LEAP2 LFNG LIPE LIPH LMNA LMO2 LNX1 LPXN LYZL4 LZTS2 MAB21L4 MACROD2 MAF MAFA MAP1LC3B2 MARK2 MATR3 MGAT3 MGAT4B MIA2 MMP3 MPC1 MRGPRF MT1HL1 MTSS2 MXRA8 MYF6 MYH1 MYH15 MYL5 MYO1G MYOM2 NADK NAV1 NCCRP1 NDRG4 NDUFS2 NFIC NFKBIE NGF NHERF1 NHERF2 NINJ2 NISCH NMNAT2 NMNAT3 NNAT NOS3 NOTUM NR1I3 NRBP2 OR5A1 OR8A1 PARVG PAXX PDYN PDZK1IP1 PER3 PFKM PHACTR2 PIK3R1 PIM3 PKDCC PLEC PLEKHG5 PLEKHG6 PLXNB2 POC5 POLR3B POU2F1 PPP1R18 PPP1R2C PRDM10 PRG4 PRM1 PRR29 PRSS55 PYROXD2 QTGAL RAB29 RAET1E RANBP1 RAP1B RAPGEF4 RBM24 RBM38 RBM47 RFFL RHBDL3 RIMS1 ROBO4 RORA RSF1 RUFY3 RUNX1T1 S100A14 S100A4 S100A5 SAA1 SAA2 SAA2-SAA4 SAMD13 SAXO4 SCNN1A SCT SDCBP2 SEC14L3 SERPINA1 SGK1 SH2D4A SH3BP2 SKIL SLA SLAIN1 SLC22A1 SLC22A4 SLC25A45 SLC2A2 SLC35C1 SLC43A3 SLC45A1 SLC4A1 SLC4A7 SLPI SMAD3 SMG9 SMOC2 SMPD2 SORBS2 SPAG17 SPATA12 SPATA31E1 SPON2 SPP1 SPRR2D SS18L2 STAC STRA6 SYBU SYNGR1 SYNPO2 TAP1 TAS1R3 TBC1D9B TCIRG1 TES TGFB1I1 TGFBI TGIF2 TGIF2-RAB5IF THEM5 THY1 TMEM196 TMEM253 TNNC1 TNPO1 TNXB TPRN TRADD TRAF3IP2 TRIM10 TRIM15 TRIM29 TRIM41 TRIP4 TTLL10 TTYH3 VAMP3 VGLL4 VWA3B WFIKKN1 WIPF1 WNT10B WNT3 ZBTB7C ZC2HC1B ZHX3 ZNF215 ZNF22 ZNF239 ZNF608 ZNF727 ZP3 ZSWIM6

Column: ncomms11849-s2.xlsx-DMG_RAknee-RAhip-DMGs_identified_between_12_RA_knee_and_10_RA_hip_FLS
Caption: Supplementary Data 1DMLs identified between confirmatory set of 19 RA and 5 OA
Genes (411): A2ML1 ABCG1 ACMSD ADGRE3 AGR3 AHNAK2 AKR1B10 AKT2 ALLC AMZ1 ANKS1B ANKS4B APOL3 ARHGAP10 ARHGAP29 ARHGAP8 ARL8B ARPP21 ASB2 ASB4 ASIC4 ATP10A ATP6V1G3 BAHCC1 BATF BCL2L14 BEST3 BNC1 BNIP3L BPI C10orf71 C10orf90 C14orf180 C14orf39 C1orf162 C1orf210 C1orf94 C20orf173 C7orf33 C9orf152 CA4 CAPN13 CAPN14 CAV3 CBFA2T3 CBFB CCDC112 CCDC198 CCKAR CCL23 CCL26 CCSER1 CDH12 CDH19 CDH26 CDH3 CDYL CFAP44 CGA CHRNA3 CHTOP CLDN11 CLEC4D CLEC4E CLP1 CLU CNMD CNTN2 COL12A1 COLEC11 COMMD3 COMMD3-BMI1 CPT1A CPXM2 CRABP1 CRYGA CRYGB CSRNP3 CTCFL CTNNA3 CXCL5 CYB5R3 CYFIP2 CYP3A43 DAPP1 DAXX DCHS2 DEUP1 DMC1 DMD DNAH12 EBF2 EBPL EDNRB EIF1 ELMO1 ELMOD3 EMB EPHX4 ESRP2 ESRRG EXOC8 EYA1 FABP4 FAM180A FAM181A FAM228A FBN3 FBP2 FBXL5 FBXO44 FGF11 FKBP1B FMN1 FNBP1L FOXC1 FOXC2 FOXL1 FOXP1 FOXP2 FREY1 FRMPD2 FRMPD4 FSTL5 GARIN2 GASK1A GC GCNT2 GCSAM GDF5 GDPD3 GIMAP7 GNA13 GPATCH8 GPR35 GPR85 GRHL3 GRIA4 GRK7 GRXCR1 GRXCR2 GSC GSTO2 HAND2 HBE1 HDAC9 HEPHL1 HIGD1B HIVEP3 HLA-DMB HLX HNF1A HOXA1 HOXA10 HOXB1 HOXB2 HOXB3 HOXB4 HOXB5 HOXB6 HOXC10 HOXC11 HOXC12 HOXC4 HOXC5 HOXC6 HOXC8 HOXC9 HOXD10 HOXD11 HOXD12 HOXD3 HOXD8 HOXD9 HP HPR HROB HSPA2 HTR3B HTR3C IBSP IGFN1 IL17C IL17RD IL20RB IL6 IRF5 IRX2 ISL1 ITCH ITGB6 JAML KCNAB2 KCNIP1 KCNIP4 KCNK10 KCNK2 KIF25 KLHDC7A KLK11 KLK6 KRT34 KRTAP24-1 KRTAP4-7 KRTAP4-9 KRTAP5-7 KRTAP5-9 LAIR1 LAMB3 LAMB4 LARP4 LCTL LDLRAD4 LGALS8 LHFPL7 LHX9 LIMS2 LINGO4 LNX1 LPAR2 LRRCC1 LTB4R2 LTF MAPK10 MAPK8 MARVELD2 MCC ME2 MECOM MEIS2 MIPEP MLC1 MORC1 MORC4 MRNIP MSLN MT1G MT1H MTHFSD MTIF3 MUC20 MYH4 NAA30 NAPRT NCKAP5 NEK3 NFAM1 NFIL3 NKX2-8 NLGN4X NLGN4Y NLRP1 NMUR2 NODAL NOM1 NRBF2 NXPE3 OBI1 OCM OCM2 OLFML3 OOSP2 OPRM1 OR10G8 OR5V1 OR9Q2 OSR1 OTC OTX1 OTX2 PAQR9 PARP6 PATE1 PAX1 PAX9 PCBP3 PCK1 PCTP PDE1A PDE6C PDPN PEG10 PHYHD1 PHYHIPL PITX1 PITX2 PKD1L3 PLA1A PLA2G7 PLD1 PLEKHB1 PLEKHH1 PLEKHH2 PLVAP PMAIP1 PNLIPRP1 POU2AF1 PPBP PPP4R2 PRKD3 PRR4 PRXL2B PSD3 PTGDR2 RASGRP4 RD3 RDH13 RGMA RGR RHEX RIN2 RIPOR3 RNASE8 RNF13 RNF182 RPRM SATB2 SDHAF3 SDHB SEC14L3 SEC61G SELPLG SH2D2A SHANK2 SIX1 SIX6 SLC16A3 SLC17A1 SLC1A5 SLC23A2 SLC24A4 SLC30A10 SLC36A2 SLC39A14 SLC5A2 SLC9A2 SMOC1 SNX4 SORBS2 SOX2 SP9 SPDYE6 SRMS STYXL1 SULF1 SVOPL SYNPO2L TACR2 TAS2R20 TBX10 TBX18 TBX4 TBX5 TCERG1L TCP11 TENM2 TEX26 TF TFAP2A TFAP2E TFF3 THRB THUMPD2 TIFAB TINAG TM2D3 TMEM171 TMEM225B TMEM235 TMEM242 TMEM244 TMEM37 TMEM67 TMPRSS3 TMPRSS5 TNIP1 TP73 TRAK1 TRDMT1 TREML4 TRIB2 TRIM63 TRMT13 TRPV1 TRPV3 TRPV6 TTC34 TTPAL TUBA1A TXNRD1 TYSND1 UBA7 UBIAD1 UCMA UGT1A1 UGT3A2 UMODL1 UNC45B UTP23 VEPH1 VWA1 WDCP WDR59 WFIKKN2 WNT5A XBP1 XRCC2 ZNF280D ZNF610 ZNF646 ZSCAN4

Column: ncomms11849-s2.xlsx-DMG_OAknee-OAhip-DMGs_identified_between_10_OA_knee_and_5_OA_hip_FLS
Caption: Supplementary Data 1DMLs identified between confirmatory set of 19 RA and 5 OA
Genes (658): A2M A2ML1 ABCA6 ABCG1 ABL2 ACADL ACAP3 ACD ACTG2 ACTN2 ACY3 ACYP1 ADAMTSL1 ADGRE3 ADM ADNP ADORA1 AGL AGR3 AHNAK2 AK8 AKR1B10 AKT2 ALDOB ALLC ALOX12 ALPK3 ALX1 AMPD1 AMPD3 AMZ1 ANK1 ANK2 ANKS1B AQP5 ARHGAP10 ARHGEF38 ARL4C ARL5C ARL8B ARPP21 ARSL ASB4 ASIC4 ASIP ASPA ATIC ATP10A ATP6V1G3 AXL B3GALT2 B3GNT8 BAHCC1 BBS4 BCL2L14 BEST3 BMAL2 BMERB1 BNC1 BNIP3L BRD2 BRINP3 BSCL2 BTBD16 C10orf90 C14orf180 C16orf89 C19orf38 C1QTNF7 C1orf162 C1orf210 C1orf94 C20orf173 C22orf15 C7orf33 C9orf152 CA4 CABP1 CABP2 CACNG1 CALD1 CAMKK1 CAPN13 CAPN14 CATSPERZ CAV3 CCDC112 CCDC198 CCDC83 CCK CCL3 CCL5 CCSER1 CD109 CD96 CDA CDH12 CDH26 CDH3 CDYL CEP20 CER1 CERS3 CETN1 CFAP44 CGA CHAF1B CHRNB4 CHTOP CIDEC CIMIP1 CLDN19 CLEC2A CLEC4E CLIC3 CLMB CLP1 CLPSL2 CLU CMTM2 CNGA3 CNIH1 CNKSR1 CNTN2 COL12A1 COL9A3 COLEC11 COXFA4L2 CPA6 CPT1A CPVL CPXM2 CRYGA CRYGB CRYGN CSF3 CSNK1G3 CSTPP1 CTCFL CTNNA3 CTSG CXCL5 CYFIP2 CYP17A1 CYREN DAPP1 DAXX DCDC2B DCHS2 DDC DEUP1 DHRS7C DIO1 DLEU7 DMC1 DMD DMP1 DMRT2 DMTN DNAH9 DNLZ DOK1 DRC1 DRD4 DTNA DYDC1 DYDC2 DYM DYNLT1 DYSF EBF3 EBLN2 EBPL ECEL1 EDNRB EIF1 EIF3F ELAVL4 ELMO1 ELMOD3 EMB EMCN EML1 EN1 ENC1 ENPP3 ENPP6 EPS8L1 ESM1 ESR1 ESRP2 ESRRG ETV1 EXOC1 EXOC8 EYA1 F2RL1 F2RL3 FAAP100 FABP4 FABP5 FABP9 FAM107A FAM120B FAM124B FAM131A FAM135B FAM180A FAM181A FAM187B FAM228B FBN3 FBXW8 FGF11 FGF14 FGF20 FGFBP1 FGR FKBP1B FLI1 FMN1 FMO2 FOXC1 FOXP2 FREY1 FRMPD2 FXYD2 GALNT9 GARIN2 GATA2 GC GCNT2 GCSAM GIMAP7 GIPC2 GJB2 GLDN GLIS1 GNA13 GPATCH8 GPR179 GPRC5C GREB1 GRHL2 GRHL3 GRIK3 GRIK4 GRIP1 GRK7 GSC GSPT1 GSX2 HAND2 HCLS1 HELZ HEPHL1 HIF3A HIGD1B HIVEP3 HLA-DRB1 HLX HMGA1 HNF1A HOXA11 HOXA6 HOXB1 HOXB2 HOXB3 HOXB4 HOXB5 HOXB6 HOXD10 HOXD11 HOXD12 HOXD13 HOXD3 HOXD8 HOXD9 HRH2 HROB HSD17B13 HSPA2 HSPA8 HTATIP2 HTR3B HUNK IFITM10 IGF2 IGFL4 IGFN1 IL17C IL17REL IL18 IL19 IL24 IRF5 IRF6 ISL1 ISLR2 ITCH ITGA7 JAML JARID2 KCNA4 KCNAB2 KCNAB3 KCNH2 KCNIP1 KCNIP4 KCNJ15 KCNK10 KCNMB3 KCNS3 KCTD1 KLHL14 KLHL2 KLK11 KRTAP12-2 LAD1 LAIR1 LAMB4 LBX2 LENG9 LGI1 LHFPL2 LHFPL7 LHX9 LIMD2 LMNTD1 LMO7 LONRF2 LPAR2 LRFN1 LRR1 LRRC61 LRRCC1 LSM14A LTB4R2 LTF LY9 LYPD6B M1AP MAGI1 MAP3K1 MAPK10 MASP1 MBNL2 MC2R MC4R MCC MCM4 ME2 MEA1 MECOM MED26 MED31 MED9 MEIS2 MIB2 MIPEP MKLN1 MLH1 MN1 MOB4 MPP4 MRPS28 MSANTD1 MSLN MSX2 MT1A MTUS1 MUC5B MYBPC1 MYF5 MYH6 MYL9 MYLK2 MYOG NAPG NAT1 NAV2 NCDN NCKAP5 NDST4 NEK3 NETO1 NEURL3 NEUROG1 NFAM1 NFIL3 NHLRC4 NKX2-8 NLRP1 NMUR2 NODAL NR5A2 NRAP NRBF2 NRDE2 NRTN NTMT1 NUDT4 NUDT4B OCM OLFM3 OLFML3 OOSP2 OR10X1 OR2D2 OR51E1 OR5V1 OR6C65 OR8K1 OR9Q2 OTC OTOS OTX2 P2RY6 PADI1 PAMR1 PARP10 PARP6 PAX1 PAX9 PCK1 PDCD10 PDE4B PDE4D PDE4DIP PDE6B PDE9A PEAK3 PEAR1 PEX19 PGAP6 PHYHD1 PHYHIPL PIRT PITX1 PITX2 PKD1L3 PKD2L1 PLA1A PLAAT4 PLD1 PLEC PLEKHB1 PLEKHH2 PLVAP PMAIP1 POLR2D POU2AF1 POU2AF2 POU3F3 PPP2R2B PRDM1 PRDM16 PRDM2 PRDM8 PRKACA PRKAG2 PRKAG3 PRKD3 PROSER1 PRPF39 PRR4 PRRC1 PTBP1 PTGDR2 PTP4A1 PTPRE PYCARD RAB17 RANGAP1 RASAL3 RASGRP3 RASGRP4 RBM38 RD3 REC8 RGR RGS22 RHEX RNF13 RNF182 RNF187 RNF8 RPE65 RPRM RTN3 RUNX3 RUSC1 SALL4 SCML4 SCN4B SCUBE1 SDHAF3 SDHB SEC14L3 SEL1L3 SELENOP SEPTIN1 SERPINA12 SERPINB13 SF3B6 SGCA SH2D2A SHANK2 SHC3 SHISAL1 SIAH3 SIM2 SIX1 SIX6 SLC16A3 SLC22A8 SLC24A4 SLC2A2 SLC30A10 SLC38A1 SLC38A8 SLC39A14 SLC44A2 SLC51A SLC67A1 SLC6A12 SLC8A3 SLIT3 SLITRK3 SMCO4 SMIM35 SMOX SMTN SMU1 SNRPE SORBS2 SOX2 SP6 SP9 SPAG17 SPARCL1 SPC24 SPEG SPMAP2 SPOCK2 SPON2 SPRY4 SSMEM1 ST6GALNAC1 STC2 STK10 STK11IP STMN4 STMND1 SVOPL SYBU SYCP2L SYNC SYNPO SYT15 SYTL3 TACR2 TANC1 TAPBP TAX1BP3 TBCC TBX10 TBX18 TBX2 TBX3 TBX4 TBX5 TCAIM TCIM TENM2 TEX12 TEX26 TF TFAP2A TFAP2B TFAP2E TFF2 TFF3 TGFBI THPO THRB THUMPD2 TIFAB TINAG TINAGL1 TLE1 TLR4 TMCC1 TMEM144 TMEM176A TMEM176B TMEM209 TMEM242 TMEM244 TMEM252 TMEM37 TMEM59L TMPRSS7 TNIP1 TOGARAM1 TPRKB TPSD1 TRIB2 TRIM63 TRIM66 TRIP6 TRMT13 TRPV6 TSSK1B TTC34 TTPAL TUBB2B TVP23A TXNRD1 TYSND1 UBIAD1 UGT3A2 ULBP1 UMODL1 UNC93A UNK UTP23 VCAM1 VEPH1 VNN1 VPREB1 VSTM1 VWA1 VWA5B1 VWA7 WDCP WFIKKN2 WHAMM WNT5A XAF1 XRCC2 YBX2 ZBED2 ZC3HC1 ZDHHC11 ZFPM2 ZIC4 ZNF212 ZNF219 ZNF239 ZNF318 ZNF358 ZNF385A ZNF628 ZNF662 ZNF76 ZP3 ZSCAN4

Column: ncomms11849-s2.xlsx-DMG_RAknee-OAknee-DMGs_identified_between_12_RA_and_10_OA_in_knee_FLS
Caption: Supplementary Data 1DMLs identified between confirmatory set of 19 RA and 5 OA
Genes (1022): ABCA6 ABHD17C ABHD8 ABI3 ABL2 ABRA ACACA ACOT7 ACSL1 ACSS1 ACVRL1 ADAM10 ADAM32 ADAM33 ADCK5 ADCY3 ADGRD1 ADGRF5 ADIRF ADTRP AFAP1 AFF3 AGER AIF1L AJUBA AK4 AKR1B15 AKR1C2 AKT2 ALDH3B1 ALDOB ALPK3 ALS2CL AMBRA1 AMPD2 AMPD3 AMZ1 ANGPT1 ANGPT2 ANGPTL5 ANK1 ANKRD6 ANO6 AP1G1 AP2A2 AP5B1 APCDD1 APOLD1 APOM ARHGAP27 ARHGEF3 ARHGEF37 ARHGEF7 ARL11 ARL4C ARL6IP5 ARL8B ARMC3 ARPP21 ARRB1 ARSI ASIC4 ASPH ATF3 ATIC ATP10A ATP1A1 ATP1A4 ATP5MGL ATP6V1E2 ATXN7L1 AVPI1 AXL B3GALT2 B3GNT7 B3GNT8 BACH1 BAIAP2L2 BANP BCAR1 BCAT1 BCL7C BDKRB2 BEST1 BEST3 BFSP1 BIRC7 BLVRA BNC1 BRD4 BRF1 BTBD19 BTC BUD31 C10orf105 C11orf86 C15orf62 C17orf58 C17orf67 C1QB C1QL1 C1QTNF8 C1orf35 C3 C4A C4B C4BPA C4B_2 C6orf132 C8A C8orf58 CA4 CA9 CABLES1 CACNG1 CACNG6 CALCRL CALHM3 CALHM5 CALML6 CAPG CAPS CARD11 CARD14 CARD16 CASP8 CAV3 CAVIN1 CCDC117 CCDC25 CCDC80 CCDC86 CCDC91 CCN6 CCRL2 CD109 CD14 CD248 CD276 CD34 CD58 CD74 CD93 CDC25B CDC42SE1 CDH5 CDHR5 CDK2AP1 CDKN1B CDSN CDT1 CELF3 CETN1 CFAP251 CFAP97D1 CFD CHCT1 CHI3L1 CHID1 CHRAC1 CHST2 CIBAR2 CILP CIMAP1B CKB CLCF1 CLCNKA CLDN12 CLDN15 CLDN25 CLEC1A CLEC2A CLPP CLPSL2 CLSTN3 CLU CLUL1 CMIP CMKLR2 CMSS1 CNTFR COL12A1 COL16A1 COL18A1 COL1A1 COL1A2 COLEC11 COLEC12 COLGALT2 COMT CORIN CORO7 CORO7-PAM16 COX14 COX6B2 CPLANE2 CRACDL CRACR2A CREB5 CREM CRIM1 CRIP2 CRY1 CRY2 CSF1 CSGALNACT1 CSN3 CSTPP1 CTBP2 CTF1 CTRB1 CTXN3 CUL1 CX3CL1 CXCL10 CXCL5 CXCL6 CXXC5 CYP27B1 CYP3A5 CYTIP DAB2IP DAOA DBH DCBLD1 DCDC2B DCN DCPS DCSTAMP DCT DEAF1 DEFB113 DEFB115 DENND2B DERL1 DGKA DGLUCY DHRS3 DHRS7 DHRS7C DHRS9 DIO1 DISP1 DLEC1 DLEU7 DLGAP1 DLK1 DLK2 DLL1 DLX3 DLX4 DLX5 DLX6 DMBT1 DMBX1 DMKN DMP1 DMPK DNLZ DOK1 DONSON DOT1L DPEP1 DPYSL5 DRC11 DRD4 DTNA DUSP22 DUSP3 DUSP6 DVL1 DXO DYNLT4 E2F4 EBF3 EDNRB EFHD1 EFR3A EGF EGFLAM EHD4 EIF2D EIF4G1 ELF1 ELF3 ELK4 ELMO1 ELMO3 EMB EMX2 ENAH ENC1 ENDOU ENGASE ENPP6 EPHX2 EPSTI1 ERMAP ERN1 ERRFI1 ERVFRD-1 ESCO2 ESR1 ESRP2 EVA1A EVI2A EVPL EVPLL EXOC3L1 FAABTP FABP4 FAM110A FAM111B FAM120B FAM124B FAM135B FAM167B FAM170B FAM184A FAM20B FAM228B FARP1 FAS FBLIM1 FBLN2 FBXL22 FBXO3 FCMR FERD3L FERMT3 FGD5 FGF1 FGF11 FGF19 FGL2 FGR FILIP1L FITM1 FLI1 FMNL1 FOLR1 FOXB2 FOXD2 FOXF2 FOXJ1 FOXO1 FOXP1 FPR2 FRAS1 FRK FRMD4B FRMD8 FSCN2 FTCDNL1 FURIN FXYD3 FXYD7 FYB1 FYN FZD7 GABBR1 GABRP GAL GAL3ST4 GALK1 GALNT12 GAS7 GC GCC1 GCNT1 GDPD3 GEM GFI1 GJC1 GJC2 GLDN GLIS1 GMPR GNA13 GNE GNG10 GNGT2 GNPDA1 GP9 GPBAR1 GPER1 GPR183 GPR88 GPT GPX3 GRB10 GRB14 GREB1 GREM1 GRHL3 GRIK4 GRK7 GSAP GSG1 GSTCD GUK1 H1-6 H6PD HCRT HDAC9 HDGF HHAT HHIPL1 HIBADH HIGD1C HK2 HLA-DPA1 HLA-DPB1 HLF HMGCL HMOX1 HMOX2 HMX2 HMX3 HOMER3 HOXC11 HOXC8 HPD HSD3B7 HSF4 HTRA4 ICAM2 ID3 IDH2 IFITM1 IFNGR2 IFRD1 IGF1 IGF2R IGSF6 IL12B IL13 IL17REL IL18 IL24 IL31RA IL32 IL40 IMMP2L INSL5 INTS12 IP6K3 IQCJ IQCJ-SCHIP1 IQCN IRX3 ISG20 ISYNA1 ITGA4 ITGA7 ITGAE ITGBL1 ITPKB ITPRIP IVL JADE1 JAZF1 JDP2 JPH2 KANK2 KAZN KCNA2 KCNA3 KCNAB1 KCNE1 KCNJ2 KCNK17 KCNMB3 KCNS1 KCNS3 KCTD7 KDF1 KDM2B KHDRBS1 KIAA0513 KIAA1671 KIRREL3 KLB KLHL2 KLHL30 KNCN KRT31 KRT32 KRT75 KRT78 KRT8 KRT85 KRTAP1-5 KRTAP12-2 KRTAP17-1 KRTAP2-3 KRTAP9-8 LAG3 LAMA4 LARP4 LBH LBX2 LCAT LDB3 LEFTY2 LFNG LGALS12 LGALS3BP LGR6 LIMCH1 LIMD1 LIME1 LIMS2 LIPE LMBRD1 LMNA LMNTD1 LMO2 LMX1A LNPEP LNX1 LOXL3 LOXL4 LPXN LRP1B LRRC39 LRRFIP1 LRRN2 LSMEM1 LTF LY6D LY9 LYRM9 LYVE1 LYZL4 LZTS2 M1AP MACF1 MAFA MAGI2 MAL MANEA MAP1LC3B2 MAP3K8 MARCHF8 MARK2 MATR3 MBNL1 MBP MCC MDC1 MEFV MFAP2 MFSD6L MGAT1 MGAT3 MGAT4B MIA2 MICAL2 MINPP1 MITF MKX MLPH MMP28 MMP3 MPC1 MPP4 MRGPRF MRGPRX1 MROH7 MRPL34 MRPS28 MSRB3 MT1HL1 MT2A MTHFD1 MTHFSD MTIF3 MTSS2 MUC12 MUC2 MXRA8 MYEF2 MYF6 MYH1 MYH15 MYL10 MYL5 MYLK2 MYO1G MYOM1 MYOZ3 MYPN NADK NALCN NAV2 NCCRP1 NCEH1 NCOA7 NCS1 NDFIP1 NDRG1 NDRG4 NDUFS2 NEDD4 NEDD4L NEXN NFATC3 NFIA NFIC NFIX NFKBIE NFYB NGF NHERF1 NHERF2 NINJ2 NISCH NLRP1 NMNAT2 NODAL NOS2 NOS3 NOTO NOX4 NPAS2 NPHS2 NPW NR1I3 NRAP NRARP NRBP2 NRG1 NRXN2 NT5DC2 NTRK1 NXF1 OAS1 OBP2B OBSCN OCSTAMP OLFML3 OPTC OR6P1 OR8A1 OTX2 OXT P2RX6 P2RX7 P2RY6 PALLD PALM2AKAP2 PAM PAMR1 PAPSS2 PAXX PCDHAC2 PCGF5 PCYOX1 PDE1A PDE4B PDE4DIP PDE6B PDZK1IP1 PER3 PFKM PHACTR2 PHETA1 PHLDB1 PHPT1 PHYH PHYHD1 PHYHIPL PIK3C2B PIK3R1 PISD PKD2 PLA1A PLA2G2A PLCB2 PLCH2 PLD6 PLEC PLEKHA4 PLEKHG1 PLEKHG4 PLEKHG5 PLEKHG6 PLEKHS1 PLXNB1 PLXNB2 PMEPA1 PNMA2 PNMT PNPLA2 POC5 POLR3B POMC POMGNT1 POPDC2 POU2AF1 POU2F1 POU5F1B POU6F1 PPAN PPAN-P2RY11 PPDPFL PPP1R18 PPP2R2B PPT2 PRC1 PRDM10 PRDM16 PRG4 PRKAA2 PRKACA PRKD1 PRM1 PRPF6 PRPH PRR29 PRR4 PRRT1 PRSS3 PSTPIP1 PTK6 PTPRK PTTG1IP PYCARD PYGB PYM1 QTGAL RAB29 RAET1E RANGAP1 RAPGEF4 RASAL1 RASAL2 RASGRP4 RASSF9 RBM24 RBP5 RCC2 REC8 RFFL RGMA RGS3 RHBDL3 RHOD RHOU RIN2 RNASE7 RNF187 RNF19A RNPS1 ROBO4 RORA RPH3AL RTP4 RUFY3 RUNX1T1 S100A4 S100A5 SAA1 SAA2 SAA2-SAA4 SAMD10 SAMD13 SAXO4 SBSPON SCNN1A SCPEP1 SDCBP2 SDK2 SEC14L1 SEC14L3 SELENBP1 SELENOP SELPLG SEMA3A SEMA3B SEMA3F SEMA3G SENP8 SEPTIN9 SERPINA1 SERPINA12 SESTD1 SETX SGCA SGCG SGIP1 SGK1 SGK2 SH2D2A SH2D4A SH3BP2 SHANK2 SHISA2 SIAH3 SIM2 SKIL SLA SLAIN1 SLAMF8 SLC10A6 SLC11A2 SLC16A14 SLC16A5 SLC1A2 SLC1A6 SLC22A1 SLC22A4 SLC25A45 SLC25A47 SLC26A4 SLC2A2 SLC30A1 SLC34A1 SLC35C1 SLC36A2 SLC41A3 SLC43A2 SLC43A3 SLC45A1 SLC45A4 SLC4A1 SLC4A7 SLC9B2 SLMAP SLPI SMAD3 SMCO4 SMG6 SMG9 SMOC2 SMPD2 SMPD4 SMU1 SOD1 SORBS2 SORT1 SOSTDC1 SOX2 SP6 SPAG17 SPARCL1 SPATA12 SPATA31E1 SPATA32 SPMIP5 SPMIP8 SPON2 SPP1 SPRED2 SPRR1B SPRR2D SPRR4 SRGN SS18L2 SSBP3 SSH1 SSMEM1 ST14 STARD13 STEAP1B STEAP2 STON2 STRA6 STUM STX1B SULT2B1 SYN3 SYNC SYNE1 SYNPO2 SZRD1 TACC2 TAF5 TANC1 TANK TAS1R3 TBC1D21 TBC1D9B TBX15 TBX18 TBX4 TBXT TCAP TCIM TCIRG1 TEKTL1 TES TEX12 TEX26 TEX44 TFAP2A TFB1M TGFBI TGIF2 TGIF2-RAB5IF TGM3 TH THBS4 THEM5 THRB THSD7A THUMPD2 THY1 TIMP3 TLCD3A TLE3 TLR4 TLR5 TMEM100 TMEM119 TMEM131L TMEM196 TMEM204 TMEM209 TMEM216 TMEM237 TMEM238L TMEM252 TMEM253 TMEM59 TMEM92 TMIE TMOD4 TNF TNFAIP8 TNFRSF18 TNFRSF6B TNFSF10 TNNC1 TNNI3 TNNT3 TNPO1 TNS3 TNXB TP53AIP1 TP63 TPRN TRADD TRAF3IP2 TRAK1 TRAPPC3 TRIB1 TRIB2 TRIL TRIM10 TRIM15 TRIM2 TRIM22 TRIM29 TRIM34 TRIM41 TRIM59 TRIM6 TRIM6-TRIM34 TRIM66 TRIM69 TRIO TRIP4 TRIP6 TSKU TSPAN8 TSPOAP1 TSPYL4 TSPYL5 TSSK2 TTLL1 TTLL10 TTLL6 TTYH3 TUBB TWIST1 TXLNB TXNDC15 TXNRD2 UACA UBXN11 UGT2B7 UNC13D UQCC5 USP44 USP54 UXS1 VAMP3 VEZF1 VGLL4 VIM VPS18 VPS52 VWA1 VWA3B WAC WBP1L WFIKKN1 WHR1 WIPF1 WNT10B WNT3 WSB2 XIRP1 ZBTB18 ZBTB21 ZBTB7C ZFAT ZFHX4 ZHX3 ZMYND10 ZNF212 ZNF215 ZNF22 ZNF239 ZNF385B ZNF436 ZNF438 ZNF608 ZNF746 ZSWIM6

Column: ncomms11849-s2.xlsx-DMG_RAhip-OAhip-DMGs_identified_between_10_RA_and_5_OA_in_hip_FLS
Caption: Supplementary Data 1DMLs identified between confirmatory set of 19 RA and 5 OA
Genes (302): ABCA6 ABLIM2 ACACA ACSL1 ADAM32 ADAMTS4 ADAP1 ADCK5 ADCY6 ADIRF AGTR1 ALDH1A3 ALDH3B1 AMZ1 ANGPT2 ANO6 APOC3 APOLD1 ARHGAP27 ARHGEF19 ARHGEF3 ARMC3 ARNT ARSI ASB10 ASIC4 B3GNT7 BACH1 BCAR3 BCAT1 BCR BEST1 BLVRA BRF1 BTG2 C10orf105 C1QTNF8 C3AR1 CA4 CAPS CARD14 CASP8 CCDC117 CCDC25 CCL17 CCL26 CCR10 CD7 CD93 CDH5 CELF3 CETN1 CFD CHI3L1 CHMP7 CLCNKA CLDN11 CMIP COL12A1 COL16A1 COMMD1 COX14 CRACDL CREB5 CREM CRY1 CSF1 CTXN3 CUL7 CXCL5 CYS1 DCHS2 DCN DDX60 DEFB113 DEFB115 DENND2B DISP1 DLL4 DMKN DNAH12 DNAI2 DVL1 DYSF ELK4 ENDOU ERMAP ESCO2 EYA4 FAM180B FERD3L FERMT3 FGF1 FGL2 FITM1 FOXO1 FRMD1 FURIN FYB1 GALK1 GALNT12 GAS7 GFI1 GPBAR1 GPER1 GPR183 GRAMD1B GRB7 GRIA1 GSG1 GSTCD HDAC9 HHIPL1 HIBADH HIGD1C HLA-DPA1 HLA-DPB1 HOMER3 HOXC12 ID3 IFRD1 IGF2R IGFBP5 IGSF6 IL12RB2 IL27RA IL33R INTS12 JDP2 KAZN KCNA10 KCNA3 KCNAB1 KCNS1 KHDRBS1 KIAA0513 KIAA1671 KNCN KRT34 KRT75 LACTB2 LAMA4 LCN2 LDB3 LFNG LGI4 LIMCH1 LIMS2 LMNA LPXN LRRN2 MAF MAFA MAP1LC3B2 MAP2K5 MAP3K8 MAPK15 MAPKBP1 MATN2 MCC MDC1 MEST MFAP2 MGAT3 MIA2 MIDEAS MITF MPC1 MSANTD1 MSRB3 MTSS2 MUC5B MXRA8 MYF6 MYH1 MYH15 MYPN N4BP1 NADK NDST1 NDUFS2 NFIX NFYB NINJ2 NMNAT2 NOS3 NRBP2 OR10A5 OSR2 PALM2AKAP2 PCK1 PDLIM4 PDZK1IP1 PEBP4 PFKM PHACTR2 PHYHD1 PIK3R1 PKD2 PLA1A PLD6 PLEKHG5 PLP1 PMAIP1 PPFIA2 PRKACA PSMB9 PTGIR PYCARD RAET1E RFFL RGS3 RHBDF1 RHBDF2 RIN2 RIPK1 RORA RPL17 RPL17-C18orf32 RUNX1T1 S100A14 S100A3 S100A5 SAC3D1 SCN7A SCNN1A SEC14L3 SEMA3B SEMA3G SEPTIN8 SERPINA1 SFT2D3 SGK2 SGMS2 SH2D4A SH3BP2 SIT1 SKOR1 SLA SLAIN1 SLC22A1 SLC22A4 SLC34A1 SLC41A3 SLC4A7 SLPI SMOC2 SNAI2 SOCS5 SOX2 SP6 SPARCL1 SPMIP5 SPON1 SPON2 SPRR1B SPRR2D SPRR3 STAC STARD13 STAT5A STK3 STON2 STX1B SULT1A1 SYBU TACC2 TANC1 TAS1R3 TAS2R20 TCIRG1 TES TGIF2 TGIF2-RAB5IF THY1 TMEM196 TMEM204 TNNC2 TNXB TPRKB TRAF3IP2 TRAK1 TRAPPC3 TRIB2 TRIM29 TRIO TSPOAP1 TUBB TUBGCP4 TWIST1 TXNDC15 UNC13D VIT VXN WNT10B XKR9 ZBTB21 ZC2HC1B ZDHHC17 ZNF436 ZP3 ZSCAN29

Column: ncomms11849-s2.xlsx-DEG_RAknee-RAhip-DEGs_identified_between_5_RA_knee_and_4_RA_hip_FLS
Caption: Supplementary Data 1DMLs identified between confirmatory set of 19 RA and 5 OA
Genes (78): A2M AGTR1 AJAP1 ANO3 ARHGDIB BMF BMPER CD70 CDA CDH5 CHI3L1 CHI3L2 CYP19A1 EDIL3 EMB F3 FGF5 GAD1 GALNT3 GAP43 GDF6 GLIPR1 GRB14 GUCY1B1 H3C7 HAAO HAND2 HAPLN1 HAVCR2 HOXA13 HOXB2 HOXD10 HOXD3 HOXD9 HTR2B KCNQ5 KCTD4 KRT15 KRTAP2-3 LBP LDLRAD4 LGI4 LOXL4 LTBP1 MAFB MALL MARCKSL1 NEFM NEK7 NR0B1 PADI1 PCDH10 PDCD1LG2 PI16 PKP3 PLCB4 PTPRU RFLNA RNF144A RNF152 SCN9A SEMA3A SERPINE1 SHANK1 SLC1A3 SOCS2 SORBS2 SPINT2 ST6GALNAC5 STC1 SYNPO SYT1 TMEM158 TOR4A TSPAN11 TSPAN13 TSPAN18 WNT5A
